Paper: PMC12810504
Source: Rummagene, which extracts columns of genes from supplementary tables. Genes are given as human symbols even where the study used another organism, and not in the table's order.

Column: main.nxml-Table_1-Gene
Genes (14): MAOA, GSK3B, PIK3CA, KDR, SLC6A3, EGFR, SLC6A2, OPRD1, ADORA1, SLC6A4, PARP1, OPRM1, PNOC, MAOB

Column: main.nxml-Table_3-TF
Genes (10): RELA, YBX1, STAT1, ESR1, JUN, YY1, SP3, SP1, STAT3, SP4
